Paper: PMC8059723
Gene lists read by software from the paper's tables and supplementary files (Rummagene). Names were converted to human gene symbols, whatever the organism studied; row order is not kept.

Column: JCLA-35-e23715.nxml--Type
Caption: in the CDAN1, EGLN1 and JAK2 genes were present only in family members (Table **3**)  List of all small variants in the analysed family trio consistent with autosomal‐dominant or autosomal‐recessive inheritance patternsCDAN1EGLN1EPAS1JAK2VHL
Genes (5): BPGM, EGLN1, EPAS1, EPO, HBB
